Paper: PMC12496239
Source: Rummagene, which extracts columns of genes from supplementary tables. Genes are given as human symbols even where the study used another organism, and not in the table's order.

Column: mmc1.docx-0-FAP
Genes (12): ASPRV1, CAPN1, EHD1, HTRA1, LMNB1, MAT2A, MELTF, RAB1A, RPL23, RPN2, SNRPD2, TUBB3

Column: mmc1.docx-0-ITGB1
Genes (12): CD44, CSTA, LGALS3, PCYOX1, POF1B, PSMA6, RPS17, RPS23, RPSA, SEC61A1, SERPINA12, TUFM

Column: mmc1.docx-0-AK1
Genes (10): CAPZB, CDSN, DDX3X, EZR, GSTP1, IQGAP1, PDIA3, RPL39, RPN1, SNRPB

Column: mmc1.docx-0-RALYL
Genes (11): C11orf98, COPG1, GNB4, HNRNPA3, IDE, NAMPT, RALY, RPS24, VCL, VDAC2, XPNPEP3

Column: mmc1.docx-0-TKT
Genes (10): EIF3F, GGCT, HNRNPU, KRT38, MIF, MVP, PPP2CB, PRDX6, SLC3A2, SYNGR2

Column: mmc1.docx-0-SLC25A3
Genes (11): BLVRA, CCT4, ETF1, HADHB, HAL, HSPA2, RPL27, RPS12, RPS6, S100A7, VDAC3

Column: mmc1.docx-0-ANXA1
Genes (11): ACTN1, DDX47, GLUL, GM2A, HBB, SEPTIN9, SFXN1, SNRPE, SPTAN1, UQCRC2, ZG16B

Column: mmc1.docx-0-CALML5
Genes (11): AP2M1, APOA1, BANF1, CAVIN1, CSTB, EEF1D, P4HB, PSMA3, RPL24, RPS8, SPTBN1

Column: mmc1.docx-0-EXOC3L4
Genes (11): ABCB1, CORO1C, FSCN1, HNRNPC, KPNB1, OXNAD1, PRKDC, PSMA1, SCGB2A2, TECR, VCP

Column: mmc1.docx-0-ARL1
Genes (11): ACADVL, CCT6A, DKC1, IMPA2, LAMP1, LUC7L3, PCBP1, PNP, RPL27A, RPL3, RPS3A
